Paper: PMC3287892
Gene lists read by software from the paper's tables and supplementary files (Rummagene). Names were converted to human gene symbols, whatever the organism studied; row order is not kept.

Column: 1753-6561-5-S9-S54.nxml--Gene
Caption: Table **1**  True positive rates of five different strategies for the 13 Q2 risk genesBCHEGCKRINSIG1LPLPDGFDPLATRARBSIRT1SREBF1VLDLRVNN1VNN3VWFMean
Genes (12): BCHE, GCKR, INSIG1, LPL, PDGFD, PLAT, RARB, SIRT1, SREBF1, VLDLR, VNN1, VWF
